Paper: PMC11153905
Source: Rummagene, which extracts columns of genes from supplementary tables. Genes are given as human symbols even where the study used another organism, and not in the table's order.

Column: mmc2.docx-0-Gene
Genes (14): IRF1, NT5E, IFNGR2, CCR7, TNF, SOCS1, IFNGR1, CIITA, CD86, IL10, IL6, GAPDH, IDO1, HGF
